Paper: PMC3864694
Gene lists read by software from the paper's tables and supplementary files (Rummagene). Names were converted to human gene symbols, whatever the organism studied; row order is not kept.

Column: v1.xml-Table_I-Unnamed_0
Genes (6): CCL2 IL10 IL13 IL2 IL4 IL6
